Paper: PMC9798676
Source: Rummagene, which extracts columns of genes from supplementary tables. Genes are given as human symbols even where the study used another organism, and not in the table's order.

Column: 13148_2022_Article_1410.nxml--Clone
Caption: We studied the methylation levels at H**1**  Methylation levels at 11p15 H19/IGF2:IG-DMR of 10 iPSC clones (C6–C15). C6–C12 were reprogrammed from skin fibroblasts and C13–C15 from peripheral blood mononuclear cells (PBMCs). The reprogramming of somatic cells into iPSCs was carried out using mRNA transfection (C6–C11) or an episomal vector (C12–C15). iPSCs have been cultivated in classical culture conditionsC6C7C8C9C10C11C12C13C14C15
Genes (6): C12orf57, C6, C7, C9, PLAC8, SUPT20H
